Paper: PMC13811559
Gene lists read by software from the paper's tables and supplementary files (Rummagene). Names were converted to human gene symbols, whatever the organism studied; row order is not kept.

Column: v1.xml-Table_1-Target
Genes (5): EGFR, MET, ALK, RET, ROS1
